Paper: PMC8771308
Source: Rummagene, which extracts columns of genes from supplementary tables. Genes are given as human symbols even where the study used another organism, and not in the table's order.

Column: Data_Sheet_1.docx-20-Participant; Data_Sheet_1.docx-25-Participant
Caption: (this was the highest number of individual SUDS ratings, by Participant B4 – see **Supplementary Table 20**)  Click here for additional data file
Genes (5): C3, C5, C6, C2, C4A
